Paper: PMC7375977
Source: Rummagene, which extracts columns of genes from supplementary tables. Genes are given as human symbols even where the study used another organism, and not in the table's order.

Column: dr-24-2-135.nxml--Target_gene
Caption: the Fast SYBR® Green Master Mix (Thermo Fisher Scientific). Primer sequences are listed in **Table 1**  A list of primer sequencesACTBSOX1SOX2PLZFPAX6NANOGNESTIN
Genes (6): ACTB, NANOG, PAX6, SOX1, SOX2, ZBTB16
